Source: Rummagene, which extracts columns of genes from supplementary tables. Genes are given as human symbols even where the study used another organism, and not in the table's order.

Genes (14): FAU, PSMD1, RPS16, RPS17, RPS18, RPS19, RPS20, RPS21, RPS23, RPS25, RPS27, RPS28, RPS29, RPS5
Column: RA-014-D4RA01690D-s001.pdf-6-Unnamed_0

Paper: PMC11112675
